Source: Rummagene, which extracts columns of genes from supplementary tables. Genes are given as human symbols even where the study used another organism, and not in the table's order.

Genes (1918): NMD3 DCTPP1 BICD1 SOCS6 PCDH7 MORN3 LRR1 PPP1R1A RPL22 RPS4Y2 GPX8 LGALS8 EEF1E1 PTK2B UGT3A1 FAM110A CYSTM1 ALDH3B2 SERP2 SLC6A9 CLDN23 LINGO1 HAX1 H4C14 IGFBP7 TCAIM METTL23 CPS1 GLRX3 OXR1 PSMG2 HINT1 GABARAPL2 AMBN SRSF8 DUT SLC7A11 MOCOS PFKFB4 RIDA LCMT1 LAP3 DTNBP1 MAX MDK MT1H ANKRD37 SDHAF1 TRMT5 POLR2J3 DPM1 SMIM3 IFTAP PTCD2 ZNF581 AIG1 TMBIM4 HEPH SLC12A2 RGS4 ZC3H12C SULT1A1 FIGNL2 COX6A2 FRAS1 RHOB SNX5 RPL32 GATA5 EFHD1 IGSF11 DALRD3 LIPT1 KLHDC2 PM20D2 LLPH TMEM205 CEBPB PROSER1 LRP1 GATM ANGPTL4 LANCL2 ASNSD1 AQP12B CNBP GON7 NRBF2 TFDP1 RNF38 FKBP1A FA2H TMEM154 THBS1 LRRC1 HILPDA MBTPS2 NR2F2 NDUFA10 EPOP MAP3K7 SLC39A5 HRCT1 SERPINI1 SPATA17 DAPK1 TULP4 TPI1 H4C15 IQCF1 CSNK2A1 TRIM37 ACTR10 PDCD10 HSPA12A STYK1 DPH6 ST6GALNAC3 TRNT1 SYPL1 AMMECR1L C2orf15 CFAP300 ITGA6 ZMYM5 AP3M1 ABHD15 TMEM141 EIF2S3 VEGFA ARMCX6 AVEN TMC5 UQCR10 SLC29A3 DGCR6 TP53RK ING2 RPL26 MOCS2 PRCD CEBPG LETMD1 SMTNL2 F10 NDUFA12 TMEM191B PRRG1 MS4A7 VBP1 PDGFRL ATP6V0E1 DPH3 TMEM54 METTL25 ACADL HOGA1 DNAJB9 REEP1 MAPK1IP1L GSTO1 SIK1 KRTAP9-3 PRKAB2 NDUFAF7 ZDHHC15 GIN1 TMEM8B UNC119B FERMT1 NCBP2 TLCD5 SSX2IP HINFP YTHDF3 RBCK1 EVA1A WAPL THOC5 C11orf52 DNAAF9 SDCCAG8 AQP11 ACTG1 EPAS1 CLDN10 FBXO17 GHITM IL17RD CRLS1 ZNF207 PSAT1 ATP5MC2 ATP10B DNAJC19 SLC16A6 DPH5 BCAS2 RAB9A C1orf53 LCP1 SVOPL ATOSA TAF7 HMGCS2 DCTN3 CR2 B3GNT2 TCEAL8 STX8 EMC6 OBI1 THBS4 PPA1 SUCLG1 TM2D3 SUMF1 SRI TRPM4 PIGY RCE1 CRIPT MYCN METTL15 KMT2C ERMP1 TSPYL1 PLEC SHB PBX1 SF3B6 TNFSF13B TM4SF18 FAM3B MALSU1 UTP14C SELENOP SREK1IP1 TSC22D1 ID4 MT1X IMPA2 VARS1 SHLD1 CNTN1 KLHL5 N4BP2L2 CENPA ZNF33B MSMO1 TLR6 GOPC PGK1 LAMP3 PRXL2A OMA1 MTHFS ALDH1L1 GSTA5 SMARCA2 SPCS2 GSKIP PTGES3 SHD CTNNAL1 RBKS PLPBP GUK1 ATP6V0A4 SCAND3 SOWAHA UMAD1 NEK1 EDEM3 GARIN5A FHIT CHLSN B4GALT1 DYM DCUN1D5 MED8 KANSL1L NENF CTSE APOC3 TJP2 RAB11FIP2 GPHN VGLL1 PCMTD2 CHGB C5orf15 ATP6V1B1 IFT52 USP33 TXNDC9 AGPAT5 TUBE1 PGAP2 SLC2A14 ZNF627 COMMD8 ELF3 UBB ACVR1B MTUS1 PRDX4 LAMC2 ATG7 CPXM2 ATOX1 SZRD1 DHRS3 RPS7 PGLS NGDN CMTR2 ATP6V1C2 HAT1 TMEM254 SCML1 ATP12A NDUFB11 PRM2 NTAQ1 TMEM167A PDCD2 UBA3 COBL DMAC2L SYT7 REG3G UBXN2B CDV3 ZBTB16 NEK7 VPS41 CFD UBE2E3 SPC25 BRK1 MAN1A2 MRPL13 PFKFB3 DCAF4 CCDC126 MEDAG KDM3A CTSV BTBD3 ADCK2 ABHD12 MYO9A LYPD6 NME1-NME2 UXT SLC25A31 CAMK2N1 ETFB GCGR MMADHC KLF10 GPR137B ADGRV1 PROM2 ENDOV SGMS1 CEBPA C1orf52 CREBBP SPHK1 GHR CKLF PALS1 CRY1 TTR CLDN9 TMX1 KGD4 MEIS2 SIVA1 DIRAS2 USP42 CENPQ STEAP1 NBN ZNHIT3 GALNT11 RPL34 CKS2 PLEKHA2 EEF1B2 PRR32 TMEM144 RAB23 EGLN1 DPPA3 TMEM243 EXT2 DPY19L4 RFC2 STARD10 DDX21 SLCO1A2 RPS5 TSNAX DNAAF5 LRRC8D ISL1 ABCD3 ASB3 SESN3 ZNF280D ANKS1A GABRP RNASET2 KATNBL1 SLC22A7 MYADM SPMIP5 ADRA1B BLOC1S5 SDR39U1 TCEA3 CRYL1 CKS1B WDR86 PKIA CGN STRA8 CKAP2 HSPA4 CFAP68 EAF1 DUSP1 HNRNPA0 DCN H2BC5 ALG10 SNU13 GPC5 TFAP2C MRPL11 FBXO8 DDIT4 MYF6 TMEM170B LHPP ZFAND1 RNF4 TRIM13 RPA3 SLK MTMR6 TCEA2 MOXD1 OPCML SLBP RPL35A CIAO1 SSU72 PAQR3 SRP9 ARMC10 ZNF20 JAM2 PCBD1 HABP2 PTS SPTLC3 DNAH14 DUSP9 DYNLL1 PPA2 ZFP36L2 SPRYD7 LRRC58 COMMD6 SEC23IP DHRS2 CLN5 METTL13 HIGD1A UQCRC2 KAT2B P4HA1 CALM1 MAFB CCT7 ENPP4 FBXL14 SAR1B MTMR12 PPP2R2A TRAPPC6A SLC35B3 DNAJB1 PRLR FOLR1 DGAT1 FILIP1L LIAS ATP5MC3 AMER2 GATA2 NDUFB4 GPR160 HSPA1B IDNK RAB25 WDR20 PRR5 PCDH18 NAV2 KRCC1 MRPL30 POSTN KCNJ16 UBFD1 UQCRB DSC2 ZBTB34 GJB1 RPS15A DET1 MFAP1 ANXA3 VPS4B CLTA PAIP2 SGK1 RETREG1 ALDH5A1 NIFK FAM107B TMED4 GGACT AHI1 PTPRK OLFML3 SH3BGRL EML1 CD24 MCTS1 DCK DCPH1 ERMAP MAN1C1 CLDN7 ADAM17 H2BC12 MT2A IER5 PSMG1 NCKAP1 ADK EPHX2 TRIM23 DYNLT2B ALDOA SLC33A1 ZNF138 CD58 WDR41 ASAP2 GTPBP8 MYRFL CLEC2D TMPRSS3 BMP5 DLD TPRKB SLC39A14 MOB1A S100P TMEM37 KLHL9 RPSA2 ACAP2 DNAJC22 GEMIN2 PDK3 CDH10 APOA1 NAA50 DLX3 EMID1 CYRIB PDK4 GTF2H3 TACC1 KCNJ13 ACADM PABIR1 RFC4 DEPTOR PPP1R13B OTUD6B SMG8 KHDC1 LYPD6B CRYZL1 RALGAPA1 RFX3 DHX15 ABITRAM THAP10 SDHD RAB3C DDC PIGF PLAGL2 RPA1 MYO5B RTL6 ZNG1E SCAPER COA4 CHCHD3 PTGS2 SPATA7 MTFP1 TPM1 FBXO15 ATP6V0D1 MUC1 WASHC3 PRIM2 PJA1 VIPAS39 LAMTOR1 AFP ITGB1 SLC34A1 MFAP3 PSMA5 MND1 H3C6 SLC26A7 CEP15 SOX9 PUS7L TINAGL1 GTF2B SLCO2B1 NRXN3 WDR26 TSPAN33 SWI5 PRMT6 CNOT7 HPGD NDUFA6 KLHDC9 CILK1 KBTBD3 HIF1A OPN3 SLC1A4 UROS TMEM14A TFCP2L1 CCDC120 SPNS2 GPR20 ALOX12B PMPCB ALDH4A1 TXN FTL MRPS35 MANSC1 FBXL20 TMEM184C PTP4A1 IGFBP2 EIF1AX ETF1 PRSS1 FRMD6 BTN2A1 TUSC3 DYRK4 TFF1 KCNJ2 CPN2 EIF3M GPC3 DEPP1 LRRC69 TMCO1 PGAM1 TSEN15 MAF ERGIC3 PLCL2 PDZK1 ITPKA MAD2L1BP SLC24A1 IMPACT ALG10B ARRDC3 UFSP2 RSPO3 CTSO SMYD2 LIN7C ATG3 RFC3 ATP6V1H NDRG2 NUP62CL TMCO4 RAD51C SPDYE1 DUSP28 RHBDL3 RCN2 FMO4 ID2 GSTA2 HIC2 UCHL3 RPS13 MAPK9 ERP27 FAM120AOS CTH GLRB OSBPL9 DNAJA1 TPD52L1 SGCG EEF1G UBE2K LYPLAL1 ABCB10 DERA ABCC2 BNC2 C1orf115 CASP6 TBC1D3C PARL SMAD4 MMD MFF ARMCX1 RARRES2 BCKDHB POLR2A FOXP1 CDC26 LIAT1 GBE1 SH3GL2 AKR7A3 PSMA1 THAP12 SLC27A2 TSHZ1 COL6A3 AACS LMBRD2 ZNF185 FUT8 CISD1 SAP30L PLPP6 RNF43 TYMP ORAI1 TMEM14C EFNA1 SDSL TTPAL CPN1 A1CF MATCAP2 TMED7 DLX5 TTC19 MTTP OIP5 PTGR1 EIF5 MXI1 C15orf61 POLR2G QTGAL KLF4 STIMATE CENPK PCDH11X NOP16 TMEM237 ZXDA ZFAND6 CTHRC1 TMEM116 TAF1A KDELR2 STOX1 SLC3A2 CRYBA1 RIMKLA HIKESHI TSC2 CBX4 CNPY2 UGP2 PPID UPK2 PHYH SCML2 GPRASP2 LNX2 TTLL7 RPS27A PLIN2 ZNF518A ADAMTS19 ZMAT2 YIPF1 QDPR TUBB4A SLC2A10 AKR1B10 H4C5 SH3GLB1 CD99 RPS9 GUCA1A MTHFD2 CES3 TMED10 DKK3 RIN2 CRPPA VPS29 MYL5 THEM6 PSEN1 ACYP2 GPBP1 AFAP1L1 TCTN3 KIF2A ARMCX3 REV3L LY6E LFNG SLC13A5 TACSTD2 HCN4 SCCPDH CRADD HIBCH PPP1R8 ACSL3 BPTF HPRT1 KCTD12 TFAP2A NPTN PLA2G2A PKIB PRKDC PPIC MT1A NEFH ACAA1 TIMP4 SLC23A1 SLC36A1 ZNF184 ESRRG LXN ATRAID RNF145 FBXL3 POLR1H H2BC21 LAMA2 SP8 ATRN VPS26C MBD2 CEBPD PDGFRA FBXO21 KBTBD11 SLC35A1 MTUS2 MRPL1 ANAPC13 BRMS1L YAP1 DYNC2LI1 ARRDC4 FAM162A TMEM64 EFEMP1 ATP6V0E2 ATAD1 NMNAT2 AKR1B15 RHOU GSTK1 IMMP2L MSX2 ANXA9 OGG1 SENP8 BMP6 SH3YL1 PSMD7 ICMT RIOK3 ASNS RPL14 STAM2 TNS3 PPM1D GSDME YY1 CNIH1 ACADS TP53I3 GOLT1B PIGK SP4 LSM6 BORCS7 TMEM18 CYP4X1 AASDH TTYH1 EFHC1 P2RY2 PIGP MSL2 LPAR5 IRX2 CXCL12 ISCA2 ENPP2 CRTAP TGM1 FAM199X ODC1 ZNF585A ZNF433 PGM2 MYLIP TIMM8A SYT13 CCDC91 PHF24 FNTA WDHD1 JADE3 RAB28 HSPA1A ABHD13 PRKAB1 POLE4 TSTD1 SLC35G1 LSM3 C11orf65 RBBP8NL RPL30 MED19 ZDHHC23 BCAM C12orf57 NAALAD2 PCDH11Y BNIP3 TMEM106C COPS4 CRB3 FAM174A SFR1 RPL39L THOC3 ATP5PB H3-5 VPS25 IFI27L2 CRNKL1 ZNF607 TRIM61 BMP7 ECI1 CNNM4 FGFR3 SLC22A5 LYRM7 TNFSF4 MRPL39 STC2 GRHL3 DLAT ARL4C FBXO4 CD83 SLC25A2 UPK3BL1 SLC16A14 WEE1 STARD3NL SEMA4G TECRL DPCD RNF149 TEFM MRPL20 ECI2 PLS3 TSPAN3 RPL7 KLF13 OSTC DAD1 IFT20 EML5 BCAP29 CCT6B PTPN3 VTN CBX1 ATP5F1C SEMA3D LYSET TNFRSF19 C12orf60 SPCS3 CUL5 TLCD4 NDUFA11 ZMAT5 ATF5 DHX40 SCUBE3 CST4 DLX6 IGBP1 PRR15L SFRP5 SCO2 LGR4 TCFL5 FAF1 MOB4 U2AF1L4 RBM4 SGPP2 SP6 MT1G TFAM FBXO3 FXYD4 CHAC2 SLC16A3 ATP5F1E HDHD3 HINT3 TMPRSS6 BBOF1 RBBP7 AKNA DLL1 REPS2 SLC7A9 C3orf38 CS EPHB1 ZBED11 GCA DBI MROH9 ANXA2 ARF4 CDC42EP2 KCNG3 IPO8 REEP6 GPAM S100A14 NPNT NDRG1 PURA BCDIN3D APOA2 SERP1 PITX2 RPEL1 F7 RPS26 AUH CLCN3 HMGN2 SPAG16 GET1 SRSF7 GPALPP1 C9orf85 MSRB2 KCNK13 ARID1A NUP35 PTPN13 SEC24A ACOT1 COL3A1 RECK BIN1 ACP1 VPS26A EIF3K NSF NME7 SPRR2G NFE2L2 CDK6 ELMOD2 DENND5B PCMT1 ELOVL5 MED14 SEC22C NT5C3A TSPAN6 SPINK1 ERCC1 DIO2 SNX7 PARVA RPS6KA5 WTAP CSTF3 CEMIP PGCKA1 TRIB3 SYN3 MRPS18C RPL26L1 DPYS FCGR2B ATP5ME UBE2Z DIO1 NFIL3 PPIE CDYL2 PRODH2 NOSTRIN MAGED2 SERPINB9 XK ANXA4 CTTNBP2NL ORC6 PLCG2 G3BP2 VCPKMT EPDR1 DGLUCY ANAPC1 ZSCAN20 TMEM39A TBL2 LRRN1 GTF2IRD2B TIMM9 GPX5 PIP4K2A PRRT3 UBE2D2 SLC31A1 UBE2L6 SMIM11 BTBD1 RNLS RFXAP SDHAF3 PDSS2 MMGT1 ADPRM UQCRH RASSF7 TIGD2 TANC2 CEP41 NDUFV3 ADNP HSFY2 MRTFB EIF2AK3 RRM2 TRIM45 KRT19 SIAH2 RNF150 FBXO25 RPLP0 AK2 FAM13A MAP2 PLA2G12B IGF1 MTM1 KLF2 TMEM45A LTAP1 RAE1 RTL9 PPM1L E2F5 VMA22 PSMD10 SERPINF1 IFRD1 PGAM4 CALCA H2AC6 THNSL2 C9orf40 CRYM MRPL9 HIBADH ZNF22 ISCA1 POMC CIBAR1 TMEM114 GSN EIF1B TRIM4 SLC2A1 SSBP2 TFPI GAMT HTATIP2 TUSC1 PP2D1 ZNF467 AFMID UBE2G1 STAMBPL1 TRIM55 UBTD2 MRPL46 ECE2 IARS1 DAB2 PIGH PPARG DUSP12 MNS1 TMEM127 SCG5 PRKAR2A SLC25A4 CPSF6 ZNF616 LGALS2 PDPN HSD17B8 POLDIP3 MT1F SREK1 HNRNPH1 PPP1R3C MRPL36 IFT46 TPRG1L CTNNB1 NYNRIN DOCK7 PRSS8 HAUS4 TRAPPC4 CLIC5 SLC43A2 RPP40 MED7 TSC22D3 GPI ALKBH1 GIMAP4 PCDHB13 SUMO2 IRF2BP2 PRKD1 RAP2C ATPAF1 NDUFB2 AAMDC FAM170B PSMA6 HPF1 VKORC1 CYB5A METTL6 AKR7A2 FAM3C CPVL ZNF706 CHST13 N4BP2L1 RAD51AP1 CPQ CHMP5 RADX RAC1 ARL4A KRT80 PDRG1 TRAF6 AP3M2 GGCT FAM219B MAP3K8 COMMD10 GSTA1 DUSP22 SPACA9 SLC7A2 PEG3 LANCL1 METTL1 OR6K3 APOB TMEM245 POLR3B GRHL1 RPE GATD3 GNG10 TSPAN31 AK6 SPAST PTPN2 YEATS4 HEBP1 TUFT1 WSCD1 BEND6 SPCS1 LAMB1 PEX13 SLC16A9 FAXDC2 SSTR5 NABP1 TCP1 BCL6 TOGARAM1 ST3GAL1 CDX2 AXIN2 SKAP2 TRPV6 EGFR PRIM1 UNC93A FGG SH2D4A VAMP4 SOCS2 JPH3 HDAC4 NOAZFP LDAH COPS8 EIF3F SLC25A40 TCF21 SDCBP ISCU ADPRHL1 EPN3 RPS2 PI4K2B PHACTR1 TMEM128 FGB DAZ2 MT1E CD163 CHMP2B CSNK2A2 PIWIL4 CDH1 COX7A2 NAP1L5 ADO AKR1D1 MBNL3 NCOA7 EPHA10 MKX ARL5B XRN2 COL11A1 FBXW11 BTF3 COL2A1 VTCN1 DOP1B GUCY1A1 IGSF3 SUB1 MYL3 CIMAP3 OVOL2 CCNG2 LSR P4HTM FRAT2 ATP2C2 SNX24 H4C3 TPT1 SLC44A3 IGFBP6 SHANK2 EDF1 TAFA4 CHMP3 TMEM38B GALT CDH6 TRAPPC2 CLNS1A SYNJ2 RPL9 ENPP5 TMPO ST13 PRSS16 DSP LRCH2 RNF128 CHCHD5 RAB11FIP1 LPIN2 YIPF5 SLC35D2 EIF1AY GOLT1A NEDD9 ZNRF2 TFB2M SNRNP27 B2M PREPL RAB27B BNIPL RPL17 SH3KBP1 TAB1 SELENOM TSPAN10 C2orf76 FBXO5 FERRY3 ZFP36L1 PFN2 MBNL2 TBX3 VRK3 ELL2 BEX1 WDR54 BICC1 RLN2 ZC3H14 GALNT16 LDHA PRKCH H2AC18 FBRSL1 SDF2 TMEM79 RWDD3 S100A13 SPINK2 SOCS5 C18orf54 ELF1 C6orf89 ATP2B1 BBS7 DDIT3 DPY30 PRPF38A AMDHD1 NUDCD2 STAG2 MRPL45 CD2AP EIF3H CFB STAMBP CDKN1C SMAGP WLS CA13 SLC35E1 BET1 FGFBP1 KRT7 NUP133 GARIN5B GATA3 CCDC196 LIFR SLC30A1 DAG1 RPS29 ALG13 PXMP2 FGA SLC25A26 S100A7 MRPL48 ADGRG1 INHBE WWP1 MBIP DUSP11 WHR1 MTSS2 CAT MRPL33 COMMD3 CGRRF1 GAS1 GYG1 CRH ITFG2 LAMA1 PRNP RPS4X ZDHHC4 MAD2L1 STOM PKDCC HNRNPH3 XBP1 GINS3 SGPL1 SPPL2A SPIN4 DNTT IGSF1 SPDYA MRPL42 TPTE2 PRKAR1A WAC CPM UPK3B CRBN ARL6IP6 CCNB1IP1 PHOSPHO2 SLC44A1 BTF3L4 SEC63 PNCK LZIC NFU1 STAP2 C14orf39 APOM ZNF75D C22orf39 DNPH1 SHC2 CYP2E1 BANP THEMIS MEIS1 SLC7A3 TAF2 ZC3H8 GMPR2 IPO5 TMEM33 ILDR1 ID1 MYCBP RABGGTB SYNPR ULK1 NPHP1 MYOF AP3S1 RMDN3 EIF4EBP2 XKR6 ZKSCAN8 LRRC40 SYNDIG1 FHL2 PARS2 DHRS4 ITGAE RALGPS1 ZNF395 MRPS33 ZNF442 RHOT1 HMGN1 OAF LITAF AKAP19 HSPA13 HSPA8 PHF11 LYSMD3 MED30 MAP1LC3C CREB3L3 ZNF626 TIFAB FTCD HINT2 SCOC SHBG APPBP2 FAM133B TESK2 ENPEP SOX3 ETFA MEP1A INSIG2 SMPDL3A ANKMY2 TBC1D1 NDUFAF4 RAB5IF VDAC2 SLC6A4 RPS6KA2 AKTIP RPL10A MIMS1 PWWP2B PATE3 C1orf74 SUPT3H LMO1 BEND5 SCO1 RPL15 HNF1B DDX47 ZNF214 MAP2K6 SPTLC1 PDCD6 PSMC4 MPC2 IGFBP3 RASGRP1 LDAF1 POT1 TM2D1 PKP2 PDGFC CEMIP2 CYB5D2 RBM7 PHGDH ESAM METRNL PHC2 KANK4 TXNL1 LRP2 SOST F2 MRPS11 PLPP3 RAP1GDS1 P4HA2 KYAT3 TRAPPC2B FLRT3 KLHL20 RAB4A CCNDBP1 SLC2A5 LAMP2 GLB1 CIPC SERPINC1 EHHADH EEFSEC CDYL WWC1 C1orf50 ITFG1 ACOT4 PLAAT1 PRDX3 HSD17B2 FXYD6 BBS2 MAP4K3 ERICH4 JKAMP TMEM106B LCLAT1 FRZB C1orf105 MRPL40 TRIM33 RPS4Y1 ZNF226 YIPF4 UQCC3 CSF2RA TRAPPC11 SLC25A3 RPS17 EEF1A1 SYBU CKB USP1 UQCRFS1 DCXR NDUFB5 DNAJC25 CD55 FREM2 LMAN2L DNAJB4 PON2 SLAIN1 RBP4 ZNF177 TMEM170A ZC2HC1A CHP1 CDC40 MAP2K5 ASS1 MRPL21 PPP2R3C TMEM126A COX14 CHMP4A NUDT7 HS6ST2 TRNP1 ALKBH7 CHPT1 HERC4 NDFIP1 TMPRSS2 TAC4 IGF2BP3 LEAP2 DYNC1I1 PCK2 AGTRAP BKGD WIPI2 FSAF1 CANT1 LMBRD1 PRTFDC1 GGH MAL2 TXNIP COMMD1 TOMM20 TRIM27 CD164 MCFD2 ELMOD1 PIGA C1orf122 TMEM69 LCN15 MXD1 ZNF750 YIPF2 ARMC8 WDR91 DSTN FAM47B ALDH1A1 HID1 MUL1 DAZ4 TAF1B CNOT9 FGGY BNIP3L ZBTB21 VPS35 WNT6 GUCY2D TMEM164 ASAP1 TASP1 ZSCAN16 KRT10 NDUFB3 TIGAR SNX15 VAT1L PMM1 RBMS1 SNX19 HSD17B11 TEAD3 TAMM41 NRIP1 FAIM TMEM167B TBC1D8B SNTB1 AFF2 KRTAP9-4 DDIT4L CREG1 ZNF404 RPL12 MANBA PTPRF CLASP2 SLC30A2 RPRD1B TLE1 MINDY1 ESD NEURL2 CLDN3 ACAA2 ARSG SCRG1 ELOVL6 APMAP EBPL EGFL6 SLC44A2 NUDT21 PANK1 PIBF1 RPL21 ATP7B KRR1 WNT11 CIRBP ARL5A CDO1 LIN37 CHST15 ATP2C1 FEZ2 ELF5 SFXN4 FUBP3 RNMT BTG2 RABL3 MYO18B GSDMA GRHL2 KLF9 TMCC3 TCF25 USP14 WDR37 MTMR7 DPP4 RARB CCNC F11R FUT4 RELN GTF2H5 BMF MRS2 MOB3B SLC35D1 SENP2 HEY1 CA4 SOAT2 KLHL42 MSANTD4 SLC9D1 AMOT TSGA10 SERPINF2 PSMC6 BTG1 ALG6 SLC39A11 LMBR1 H1-3 HNMT PRCP SOSTDC1 GOLIM4 PSPH
Column: 13287_2022_3160_MOESM1_ESM.xlsx-GSE66282-UP-GSE66282-UP_changed_genes_list
Caption: The public data sets GSE**1**  Additional file 1. Appendix. 1: Changed genes lists of GSE66282 and GSE128060

Genes (1941): SRY HSP90B1 PTGR2 STEAP3 AASS APOBEC3D CEP95 HPS5 TMEM17 COPG1 ATP1A2 SYMPK COQ10B BHLHE40 CD44 WNT3 ETV3 SAFB2 TMEM156 SLC25A35 ZSWIM6 ZC3H12A SLC20A2 TGIF1 HTR3A FNDC4 EIF5A2 ENAH CACNA2D3 GMPPA ANKFY1 PGAP6 ZC3H4 FHIP2B NINL SOX18 DAPP1 SCARF2 ITGA9 ETNK1 DKK1 SAPCD1 PACSIN3 B4GALNT4 TNFRSF1B TUBB6 ST8SIA4 E2F3 HMBOX1 DUSP8 ARID2 JMJD1C YPEL4 ITGB5 ARL4D HYAL1 SLF1 HSPA12B PIDD1 ABTB2 SYNJ2BP CDC20 RNF10 KATNAL1 DACT2 ZFYVE27 HDAC8 CHST8 CADPS2 FAM193A GDPD1 FOXJ2 CYP27A1 ANXA1 PCYOX1 WDR90 CFAP418 HERC2 TAF6 PDCD4 TAGLN2 TMOD1 CSGALNACT2 ALPK2 KIF20A LILRB3 PRC1 VCX3A MANEA RPL7L1 ATOSB COX7A1 HYKK FAM229B SLC12A4 CACNA1E YWHAE NUDT15 PAQR6 EYA3 HLX SOX2 XRCC2 ANO1 BBC3 C21orf58 TLNRD1 DUS3L AEBP1 CCDC28B SPATA13 DCHS1 NME4 NACC2 GSDMB GCNT3 DLG4 CABYR DDX31 PDLIM5 MBOAT2 NFATC1 CMKLR2 PEBP4 RAC2 ZNF430 TMEM100 NUFIP2 NKD1 ECPAS PRRX2 FGF17 CHD3 WBP2 AJAP1 DIO3 RHOA DENND2B RUNX1T1 KLF17 SH2B3 DMRT3 CDC50A SPRED2 CENPF SLC2A6 BRI3BP DNALI1 MAPK10 SLC36A4 TRIM13 HOXB6 PPP1R16B RCOR3 SNORC ST3GAL2 TM4SF1 RAD21 LRRN4 SOX17 GUCY2C GPX2 C11orf96 PGM5 KCTD2 P3H1 NTS ITPR3 SEZ6 ETNPPL FSCN1 MYL4 TNPO1 BRD10 LRFN5 HNRNPU RENBP PLD5 LEFTY1 MRGPRG GPR183 CAVIN4 SRGAP2 PLEKHA1 ADAMTS8 TTC31 ZNF69 PRICKLE1 CXCL6 RPS27L GFPT2 CASK CHST9 TBC1D32 PYROXD2 LCK ANKRD28 PEA15 CDH2 COL6A6 ZBTB3 CSH2 NKD2 PPP1R10 TPPP3 MT3 MAFG EBLN2 FXYD5 SH3PXD2B RAI1 PRKX ADCY3 HS3ST3A1 PPP1R1B CELF2 FCGBP CLDN11 PREX1 PRRG4 COL7A1 TDO2 VAMP8 LIX1L TUBB2A MPP3 MYRIP UBTD1 RIPPLY3 CCNJ PRDM1 HOXB8 SAPCD2 APCDD1L CNPY4 GGA1 RECQL4 FSD1 TRHDE CBX6 HSD17B7 ABCB6 SLCO5A1 TROAP AQR DYRK2 AFAP1L2 ITSN1 SPRED1 TMEM91 ANXA11 TERF1 INPPL1 AGER L1CAM SMAP2 AGAP6 KCNS1 SP1 HOXB5 SHISA2 FEZF2 LEP CCDC81 CEP19 C17orf67 IL18 PDGFRB PROK2 SLTM LRIG1 MINDY1 ABHD12B TMEM185A SULF1 KIFC1 ARL6IP4 MMP25 RNF157 IRGQ PDCL3 PITPNC1 CDK2AP2 LIG3 WDR75 C3orf18 RAP1GAP2 SPARC DGKB LAMC3 VASH2 ZMAT3 SMPDL3B SMC1A NPW KCNAB1 RPS15 KRTAP4-11 COX19 TMEM132B EPOR ZGPAT ZNF197 GYPC AGFG1 ETV4 TRIM65 DENR TIPRL CKM MCU FNBP4 SMARCAD1 ACACA DENND2A EID2B RORB ETV6 PKM ZNF300 SDC2 SCNN1B RCC2 OLFM1 SAMD4A GATA4 LLPH LRP8 PIGX ROBO3 PNPT1 RBPJ UBR3 SNX16 MVB12B MNX1 SNAPC1 PSME4 FOXA3 CERT1 SLC47A1 CAPRIN2 TP53I11 STRIP2 SH3BP4 ARHGAP11B ANOS1 HTRA1 ZNF626 ZBED8L RPL36A SPAG16 ADAM15 KCNH1 RALYL EML2 SPOCK1 NTRK2 RNF19A COL1A2 MCM5 SLC44A4 PPA2 MAMLD1 BEX3 TNC NBPF3 TDP1 SLC45A3 NSD3 HSBP1 OPLAH CAVIN3 FASTKD1 MAPK8IP3 EGF ZNF652 B3GNT5 PRND VGF PXMP4 ELOVL2 GAD1 SLC4A7 CIDEA DLL3 TBX2 DAAM1 ACIN1 PRR27 ADGRA2 DBNDD2 MRPL57 CYP2S1 RGS11 SLC5A9 QRFPR SFRP2 VAPA DNAJB12 TRIB1 FIMP1 GRM2 PLK2 CPE PPP2R2B PTPRD CRHBP SBK1 VAV3 SH3PXD2A NMRK2 SERHL2 SCMH1 TAGLN LRCH3 SACS DENND2C TAP1 MTA1 TRPV2 GPC2 OXTR TRERF1 GLIPR1L1 PSMD1 KYAT1 CAV1 AGO2 GATA6 TNFRSF10A THOP1 MIA2 PDZD4 RBM6 MTMR11 S1PR3 FAM169A TRIM46 DNM1 ATG10 SH3BGRL3 KCNA5 PRKCQ TPST2 ABCA4 ROR1 NFASC SETX GALK2 TTYH3 USP49 THY1 FAM222B ELAVL1 PRSS12 NABP2 NACAD P2RY1 F3 CD14 RHOQ NELFCD NR2E3 PTPN6 ADAM19 NRG1 GADD45B CHD8 GRIN3B BEGAIN RRBP1 IFITM1 SNRNP70 ACTC1 MFAP4 LPIN1 ARHGAP21 SDF2L1 KIF1B PFKFB2 MTF2 LRAT ZNF577 LTBP4 SUGP2 RFTN1 SBSPON WNK2 GRAMD1A KLHL28 SPP1 GPR83 TCF20 ACTB FAR2 CBX7 LZTS1 IGFBP4 RADIL SULT1A1 IGSF21 AIRE LRIG3 A4GALT IMPDH1 CERS4 HDC LRRC2 CNTNAP2 CSRNP1 RAB4B SLC30A4 DNAH2 ATP13A3 COL9A2 CCL2 PLPPR3 CFLAR PLXND1 POLH NSMF ADRM1 SALL4 GRM4 MERTK NDUFAF5 SNX8 PTPN22 WDR74 GTF2A1 ALMS1 PTPN14 CLMP HJURP CDR2L VANGL1 ITPRIP ALDH8A1 CTXN1 ENTREP1 NRBP2 FHL3 LRRC20 APOBEC3F ADGRL1 ACVRL1 SPATA12 CKMT1A DHCR24 TLE2 APOBEC3G OR51F1 EBF2 PPFIA1 USP44 CDC45 PLXDC2 HAUS7 RBPMS ZNF418 ETS2 RGS10 SH2D5 LMO3 ACOT9 CAPN12 TMEM266 KCTD7 MIXL1 BRSK1 AADAT XTBD1 STAT6 COL8A1 TGFB1I1 SPEN KLK6 FGD4 CORO2A PRR11 CRCP FURIN ITPK1 G6PC3 GPSM2 ARL16 FADS1 NPM3 C8orf74 ADAP1 SHISA3 TNRC6A STC1 LHX1 ZIC2 BATF3 MAT1A RNF213 TMEM201 NUDT1 KMT2B GPM6B FOXA2 TLE5 BARX1 SPRY1 ENO2 NF1 FGF8 PPARGC1A NFIA NTN1 MORC2 UBA1 CEP55 ACYP1 CREB5 ADAM9 BAG3 FGFRL1 GALNT2 ASPM SEMA6D GMIP RAX2 AKAP13 RAB27A ZNF18 PDE4B DLG2 INTS6L CA12 ARAP1 CCBE1 INPP5D PTPN12 ZNF14 ARHGAP28 CALD1 ARL3 LTB4R NUDT10 APOBEC3B OR1J1 PRKCI ARK2C S100A4 IGFBP5 SEMA3A AGL FOSL1 GYG2 ST3GAL5 DRC4 NUSAP1 ABHD2 BBS9 SH3BP1 SMO IER3 SCRN1 MGAT4C TMEM229A OSBP2 CD68 JMJD7-PLA2G4B ABCG1 EIF2AK2 EPHA1 CBR4 FBLN1 SLC6A8 CLTRN CMBL PRDM14 IL10 NDE1 GMEB2 KLK7 KIF2C PAG1 PLAT GARIN1B HMCES CNTNAP1 NES ANKDD1A UAP1L1 KIF5C SIPA1 TOP3B SPIRE1 GAL SCARA5 TRIP10 PSMB8 PLSCR4 EIF3B LOXL4 P3H2 MYO3B CACYBP LPAR6 SYAP1 LDLR NPR2 ACTA1 NODAL C1orf159 ENO3 ZIC3 SLC39A8 CACNA1I DEF8 FST ST8SIA1 LILRB1 VCL NRK TNK2 MMP23B VWA5A B9D2 ARHGAP24 FGD1 CSF2RA ITPRIPL2 KAZN ACTG2 CHSY1 ABCG4 DDB2 DUSP5 HELZ2 QTRT1 PPP2R3A PAXBP1 KIF14 LGALS12 SPACA6 RAB17 CCNT1 LRRFIP1 AKR1D1 SPART CYTH2 PLA2G2D CRIPTO ATXN2L FOXQ1 FLNA OR52A1 RGS12 TPCN2 GAP43 CAMKK2 DST ZNF480 CDKN2B GABBR2 LTB PTP4A3 NRP1 ZNF618 EDA PPRC1 MATCAP1 ZNF792 ZNF773 CPAP HECW2 DEAF1 DTNA ADAM23 LRP3 SMIM14 PAX6 ARHGEF4 GAL3ST1 SHC3 DRD1 ACSL1 HAS2 HIP1 HNRNPL EPS8L1 AEN CCNA1 HELLS MCMDC2 HDGF CCDC150 HYOU1 FAM24B UNC79 RDH16 TDRD7 ITGA5 DIPK2A FBXO34 PCNT ZNF557 USP13 CDC14A TRIB2 SEMA3F BIRC3 ANKRD9 UBA52 BBS4 MDN1 KMT2E MYL9 ZBTB40 CIP2A SNAPC4 KCNQ2 ZNF580 DGKQ CHAF1A ZKSCAN1 PLCXD1 L1TD1 RNF175 AURKA HAUS2 COPS6 OLR1 TMEM31 EML3 ATL3 JUN CREB1 RBM25 RET FKBP10 TACC3 TPM2 ZRSR2 C2orf69 SERINC3 ACTN3 IL22 AURKB UPP1 SREBF1 CRABP1 TRAK1 PTMS SPANXA1 NPIPB5 ICAM3 NPTX1 GLI3 ADAMTS6 PLEKHA6 ALDH1A3 RFPL2 S100A11 TAOK2 VIPR1 GADD45A KCNK6 TCIRG1 S1PR5 TM7SF3 MAOA EMP3 PDLIM3 SPOUT1 COL1A1 GCAT SLC4A5 TRMU RERGL RASL11B PHF21B MYO1G VSNL1 ZNF549 ECM1 ITCH COL5A2 GLB1L3 LMTK2 MPST LUC7L3 EHD4 JHY LMNA TMEFF2 SEC62 VWA1 DDX55 TAF6L UBN2 NELL2 IFITM2 NEB ANKS1B CCDC50 C1orf21 NDUFAF7 ERAP2 MAGT1 RYR3 PTBP2 CYLD DDR1 PHIP GMEB1 ZNFX1 VRTN PGF RHOT2 STK33 PPM1E ATP8B3 SOCS7 IL4R BRWD1 SLC5A8 SLC17A8 ARHGAP33 DMC1 CCDC106 GAL3ST3 CD1D ZMYND8 TBC1D2 PKN3 ZUP1 DYSF ERVW-1 KCND3 RNF24 SLC10A4 ITK RNF125 SERPINE1 GNAL SLC39A1 SLC4A8 ZBTB8A SEMA4A KPNA1 DOK4 ACSL4 RRM2B FGF19 RASL12 CORO1C GBP2 GREM2 SEPHS1 BMPER CCSAP RASSF5 NUCKS1 AKIRIN1 MAGEB4 METTL21A IDE GDF3 TBC1D22B POU2F1 ETFB MYOZ3 TRIOBP SMC4 INIP RBBP6 PLA2G3 CCDC125 LAG3 FAM168A GPC4 FUT6 KLKB1 NFE2L3 CBR3 RAB12 CKAP5 ZNF322 LPAR4 KCNK5 TUBA4A ETV5 BAZ2B SLC25A25 GH1 TGFB3 ERVMER34-1 CHTF18 EOMES PSTPIP2 SPATA31F1 UROD TCAF2 BHLHE22 PMEL NCAPD2 COL26A1 ABCD1 NPEPL1 TBXT PCDHA3 STMN3 TRIM47 ZAP70 CUX1 CST1 BCOR HACD4 PTGFRN NR2C1 ST6GALNAC2 CTTN INO80D ALPL ADAMTSL2 SGSH ELMO1 KLHL4 GPR3 GJB3 NCK1 EFHD2 RFLNB SLPI DUSP19 CEL TGFA CAP2 INKA2 LEFTY2 PPM1B NTM DNAAF3 PPFIBP1 LRRC8B SOCS1 NCS1 C1QL4 GSC PLLP BAZ1A PCOLCE CDKN3 HAGHL ACSM4 PHLDA3 WSB2 GNB4 MSN CCNYL1 CHRNA5 ZNF486 RETSAT UPF3A SLC14A1 FAM53A TCF3 NFKBIA MAP4K5 RBPMS2 TRA2A KBTBD2 GATD1 MCM8 MEGF9 CNN2 MIGA1 FKBP14 LYL1 BMP1 MINAR1 BRF1 KCNN2 C2CD4B WNT9A ACKR3 SRC PGAM5 GRIPAP1 PHRF1 ADORA2A BLVRA NXN PELI1 CHST7 PRPS1L1 SPANXD IL17RA ACHE ZNF860 TSHZ3 ZNF483 ZYX KIF26A NSD1 TMEM121B ACOT7 FGD6 CNN1 SLC39A3 MYL7 PAK2 CDKN1A GOLGA8B ODF2 DCAF8 ZNF223 SLC6A16 POLR3G NBL1 NUBPL CCDC169 RPA4 EGFLAM CEACAM1 SLC9A5 VIM RHOBTB3 SLC25A51 ALDH16A1 SNAI2 RIPOR2 TESMIN FAM184A NFAT5 ADORA1 KLHL27 RGS5 RAB3IL1 CCDC136 ZNF451 MIS18BP1 LBH MBTD1 PLPP4 CHST3 PMEPA1 LSM14A IL1RAPL1 CUEDC1 TBX1 ARHGEF6 CALB2 PHLDA1 RIMBP2 PATE2 PPP1R14A SPTBN1 PRELID3A DIAPH3 IFITM3 PCNX2 COCH KCNG1 CLIP2 SETBP1 RAB15 FAM78B DDX11 USP46 LGI4 LGALS1 MME ZNF600 ARID4B PROCR WFDC2 CCND1 BMX LARP1B SLC4A11 TPM4 PTCHD1 BMP8B APBB3 BST2 PILRA SHCBP1 HROB EIF2AK4 ECSCR COPS7A HK1 RCOR1 DNM2 H2BC9 PCDHB9 CTSA UNC93B1 SETD1A PTPN7 ATP8B2 DUSP6 BLZF1 C5 DENND5A ACADSB ACTN1 GJA4 LRRC3 EPSTI1 SEMA3E NIPA1 FCGR3A SCRIB RIOX1 CENPV CDAN1 ANKRD1 FYTTD1 ODAD4 AMHR2 TDG UCK2 DNAJB5 HNRNPAB VANGL2 TMSB15A PRAC1 CDK3 UIMC1 COL27A1 IQSEC1 ZNF394 SFRP1 FOXD1 HSPA5 NETO2 SPRY4 MEGF6 GUCA2A POTEF GYPB ANKRD36B GALNT3 INCENP PLAU CDA MS4A8 NAGLU KIF21B TNFSF14 TENM3 LIPG INPP5E CCL26 OCIAD1 GCLM NDRG3 CPXM1 TEAD2 DHX38 SS18L1 USB1 WIPF1 CDK11A RAB13 PLXNB2 HPS1 ANKS3 SEMA5B DRAM1 H4C12 TMEM63A CDK14 MMP2 GNL3L TEDC2 CAV2 DDX39A ZNF341 HES6 CLOCK ASPHD2 TDRD1 ARHGEF10 USP32 PLXNA4 TMEM158 ADD2 AMOTL2 SNRPA ANGPT2 ZNF827 CRMP1 GABRB3 TRIM51 SMARCD3 PRODH MEX3A ENC1 MICB SLC7A14 ART5 TOX2 SCD ZNF682 SLC7A6 PIM2 MOBP GRIA3 DNMT3B ESRRB FEZ1 FBLIM1 ALDH3A2 NAPB LRWD1 TWIST1 MYT1 NANOG TSPO TSPAN4 TMEM132D NUTF2 TRAF5 TNFRSF10B CTAGE6 CABLES1 ANKRD13D APLNR DHX33 TET1 PBX4 DKK4 MATN3 HSD17B14 HSDL1 CER1 MICAL1 GPR162 ADD1 CAMKK1 TCAF1 NBPF10 SEC61A2 PTTG1 TAF15 BMP2 CAPS2 CARD11 PLXNA1 PLIN5 TNFSF15 RBBP4 DPPA2 YRDC LMCD1 WASHC1 ACLY TTL TIAM2 RRAGD FAM162B RIT2 AFF1 SV2A HMG20B PMP22 PTPRZ1 MLKL HMGA1 PFN1 PPP1R14B KCNH6 RTN4RL1 VPS41 PPP2R2C PDHB CSMD2 NRP2 PCBP4 TCL1B ZNF669 DCAF11 CCDC34 CLSTN2 CRELD2 TAGLN3 CXCR4 FZD5 SHC1 HSD17B4 AHR TRIM52 CD48 ZNF562 DYNC2I2 NFATC2IP CRYGD GKN2 BRINP1 SLC16A12 GPR37 NOC4L EPHX1 ZNF786 VENTX TMSB15B SSUH2 RPRML GYPE RFX1 IL18BP PPARGC1B ZC3H13 CNTRL RHBDL2 SPINT3 RIMS2 DNAJC28 KCNB1 FOXF1 FERMT2 USP48 ZNF608 CEP135 CKMT1B CHRM3 CLN8 ZNF275 SPN CENPE TRIM71 N4BP2 ASCC3 RAD9A EME1 ACAP1 NLRP12 STX10 VEGFB C1QTNF12 CCDC88A SLC26A1 CRIP2 ZNF514 HNRNPA2B1 ZNF692 COL23A1 COL9A3 PPM1K NTMT2 PLBD1 IL13RA1 NOP2 WNK1 NET1 RHBDF1 PCDHA2 DLG3 UBR1 DTWD2 COL5A1 ST8SIA2 PRRX1 SAMD3 C1QTNF6 PLEKHO2 TMEM131L SPON1 PAN3 RTKN PDE4C UCP2 TUBGCP6 SRGAP1 SLC6A15 BANF1 PRKD2 SLX4 ARHGAP22 CD320 PHC1 MAP3K12 CDC25B FSCN2 OSBPL8 FCSK CHFR SPATS2L SLC25A29 ANKRD29 MAFF TNNT1 MOK CENPW NHLH2 MID1 DHCR7 GALE TMEM106A ZNF280C DMTF1 ANKRD6 EWSR1 ENTR1 RAB37 KLF15 ABCA7 FDPS GRP NTN4 FOXM1 LUC7L OCIAD2 SLC15A3 RAB34 SLC52A1 ZSWIM4 NECAB1 EHBP1L1 PDE9A SPRY2 FARP1 AFG3L2 MAMDC2 SP5 TFPI2 CALCR HEG1 PLPPR5 MMP15 PDIA4 PHF19 MEGF10 USP3 GDI1 GRPR GRK6 NR5A2 RFWD3 PRRC2A CDC42EP5 SYTL2 AKAP17A EIF2S2 DTYMK SFSWAP GLIPR2 ARRB1 HTR2A MMP28 RAPGEF3 SPTLC1 C2CD2 PARP12 ACTR1B DTX2 SSTR2 TRH TPX2 FOXC1 TMC6 ANKRD20A1 QNG1 RAP2A KDR ADAMTSL1 P3H3 AKR1B1 EXO5 ZC3HAV1 GREM1 NOG RRP9 HOOK1 CFAP410 NKX2-5 LPP IP6K2 CEP85L LRRC32 PYCR2 SORBS1 CRYBA2 ZNF668 SNCAIP PRSS53 PORCN TIPARP ANO4 GPR158 COL6A1 E4F1 MAPK8IP1 CCDC74A FOXI2 CD79B PIK3CD SLC46A3 JAG2 LYPD1 CSF3R CCDC3 TUBB3 CYP26A1 MMP16 LMNB1 PPIG ROR2 ZNF81 PLXNA3 COLEC12 GSK3B CDK10 IKBIP CDCA7 PSEN2 HECTD2 SON ABRAXAS1 THUMPD2 SORCS1 NPIPB3 IFI30 ETS1 TNNI3 ZFPM2 FHOD1 HDAC7 IRF9 EVI5 GNG11 ZSCAN10 ESPL1 MEST GAS2L1 KRTAP8-1 ATF2 INPP4A PKN2 STMN2 SKP1 PIM1 TMEM74B TBC1D16 PIF1 VPS13C UBE2C TPP2 SYNCRIP HCFC1R1 NLGN1 NPPB SLX1A MBD4 BUB1 ZNF462 POFUT1 NBPF11 OVGP1 COL13A1 CREBBP CPT1C AXL RASA3 SPDYE8 KEL MVB12A C1QTNF5 PLCH2 CRACR2B GUCA1B DDB1 AKT1 BCL7C ARAP3 NBPF9 TIPE1 ARHGEF39 MYL10 ADGRG2 GLS2 NLRP8 BUD23 RNASEH1 AADACL4 FZD7 VCX LMNB2 SVEP1 EPHB2 FGD5 QPCT PRR5L MFHAS1 NMUR2 MPPED2 EPB41L2 PHACTR2 OTX2 NPIPA1 ZNF264 CCKBR CPT1A ASZ1 HSD11B2 OLFML2A LRP4 GOLGA2 MAGI1 GPN2 THBS2 BCAR3 PPP6R2 PKNOX2 CCN1 PEG10 GJC1 WASF2 KLHL17 PLXNB1 UTF1 BIRC5 PRSS23 TASL BAX NR0B1 MESP1 GOLGA8A FAM222A FSTL5 SLC25A37 ANKRD44 DISC1 ABLIM1 TRO CTNND1 TNFRSF21 VARS1 COLEC10 DHRS9 SLC9A9 CAMKV ZMYND19 KRTAP4-7 KCNF1 JADE1 CACNA1H BRDT CDR2 TIMP1 PPAN PLPP2 DCLRE1C CHEK2 ZNF165 COL11A1 STK36 MAP4K2 IFFO1 CXCL14 NOP56 PPIAL4G STOX2 EBI3 SATB2 PLAUR IL34 ASAP3 C1QL1 FAM89A SHROOM4 SEMG1 REXO1 RAD51 BLOC1S6 RBP1 MYO18A UBR5 MRGPRF ACTMAP NDRG4 COG7 C19orf38 MPRIP ATP2B4 PDLIM1 RFX5 PIPOX SLC35E1 BBS7 LBR MEIS3 CYGB TUBG1 TAOK1 DSEL ISG15 TCF4 FAM110D TCN2 VWDE CLCC1 ZNF398 UVSSA LTO1 FAM174B RRAS KCTD6 ZNF493 CENATAC DDX51 PGGHG HPS4 PCDH10 TBC1D26 DDX56 VWF CGNL1 CSTF3 ZNF738 SHISAL2A RERE MADD NLGN2 SEMA5A FKTN ESRRA MRPS16 ZSCAN2 RAI14 NCKAP5L HYPK IL17RD CASP3 PCED1B KIF17 AHSA1 LMOD3 GABPB2 CPNE7 PCSK9 GAL3ST4 LAPTM4B MKRN1 HEATR3 LRRC45 PLXNA2 NTRK1 ARFGAP1 MBD3L5 CLCN7 NLGN4X PODXL2 LHX2 PARVB CDH4 SLC30A3 NEK8 PLCB2 PXN NTHL1 RDH13 AGAP3 AP1S2 G6PD HP SYT4 FMC1 CHRNA10 COA8 TRPM5 SIPA1L2 CHKA XAF1 STRC EPHA2 NUS1 ACVR2B GATAD2A SURF6 NKTR HERC5 PHAX MLLT11 HHEX HBQ1 DZIP1L GOLGA6L6 TNFAIP2 NOX4 KIAA0408 IL6 MMP9 CROT FZD2 GYPA ZDHHC1 TFF3 SLCO3A1 SOCS3 TENT4B F12 CES2 COL6A2 FAR1 RALY ARHGDIA LRRC8A ATP2A2 KCNC4 C1GALT1 RGMA ADA EXTL3 PPP1R18 STX2 LSR RBM24 LRRC8E TAS1R3 COL6A5 SLC38A10 NUAK1 ZDHHC8 LSS GTF3C1 MGAT5 RBM20 ALPP BDP1 ANO8 EIF5A EOGT MAP3K1 ARHGEF3 NFIB GMPR RASSF6 DGKA KIF22 LDB2
Column: 13287_2022_3160_MOESM1_ESM.xlsx-GSE66282-DOWN-GSE66282-DOWN_changed_genes_list
Caption: The public data sets GSE**1**  Additional file 1. Appendix. 1: Changed genes lists of GSE66282 and GSE128060

Paper: PMC9461288 (part 1 of 2)
